Gene lists read by software from the paper's tables and supplementary files (Rummagene). Names were converted to human gene symbols, whatever the organism studied; row order is not kept.

Genes (11): OTOA TECTA OTOG COL9A1 TECTB COL11A2 CEACAM16 OTOGL COL9A2 COL2A1 COL11A1
Column: v1.xml-Table_1-Gene

Genes (8): OTOG CEACAM16 COL9A2 COL11A1 COL9A1 COL2A1 OTOA PTPRQ
Column: v1.xml-Table_1-Human_Deafness_Form

Paper: PMC4821702
